Source: Rummagene, which extracts columns of genes from supplementary tables. Genes are given as human symbols even where the study used another organism, and not in the table's order.

Genes (30): SLC25A3, CWF19L1, EP400, NOP53, DDX39B, RPS3A, AP1B1, DGLUCY, TAF1D, PRRC2A, NSD2, MAGED4, RCC1, VPS13D, TMEM107, RC3H2, MAGED2, PPP2R5A, NOP56, RPS12, NOL11, IARS1, EIF4G2, MED24, TCP1, ZNF157, CCNB1IP1, RPL3, HTR2C, RNF149
Column: wrna0006-0381.nxml--Host_Gene
Caption: hundreds of residues of vertebrate rRNA are modified by snoRNAs, box C/D snoRNAs catalyzing **2**  Description of Human Orphan snoRNAsMEG8WHSC1TAF1DTCP1BAT2SNHG11EP400NOP56SLC25A3VPS13DFLJ10847HTR2CGLTSCR2SNURF-SNRNPRNF149RC3H2C14orf159ZNF157MAGED4NOL11IARSLOC100505806MED24AP1B1CCNB1IP1RPS12ZFAS1MAGED2CWF19L1RCC1SNHG1SNHG5RPS3ATMEM107DDX39BRPL3EIF4G2PPP2R5A

Paper: PMC4696412
